Paper: PMC2515339
Source: Rummagene, which extracts columns of genes from supplementary tables. Genes are given as human symbols even where the study used another organism, and not in the table's order.

Column: pone.0002834.s022.xls-Sheet1-Gene_Symbol
Caption: in common, majority of which (32) were hypermethylated in U2OS relative to normal osteoblasts (**Table S17**)  Comparison of decitabine-induced re-expressed and Me-DIP-chip detected genes. VENN analysis of the Me-DIP-chip detected genes with significant changes in DNA methylation and genes with decitabine-induced overexpression [35] in U2OS cells. Fold enrichment in Me-DIP-chip (relative to osteoblasts), ford overexpression (relative to osteoblasts), and expression p-value are indicated.(0.03 MB XLS)  Click here for additional data file
Genes (41): AHR, AIMP2, ANGPT2, ARHGDIB, BAIAP2, BDNF, CD3D, CTPS1, CXADR, CXCL8, DFFA, DGKD, DIO2, EIF2S1, EPAS1, EXT1, FGF5, GABARAPL1, GRIA2, GTF2A2, HOXD13, ID2, ITPR1, MEST, NPTX2, PSG1, PSG4, PSG5, PSG6, PSMA5, PTGDR, PTPRG, RAE1, SLC2A3, SPANXC, SSX2, SSX3, TAC1, TARS1, TCIM, TRIP13
